Paper: PMC12576911
Gene lists read by software from the paper's tables and supplementary files (Rummagene). Names were converted to human gene symbols, whatever the organism studied; row order is not kept.

Column: NA-007-D5NA00391A.nxml-Table_1-Group_code
Genes (5): GPANK1 BAG6 PRB3 C6orf47 CLIC1
